Paper: PMC11548310
Gene lists read by software from the paper's tables and supplementary files (Rummagene). Names were converted to human gene symbols, whatever the organism studied; row order is not kept.

Column: sensors-24-06801.nxml-Table_2-Function
Genes (5): PIPOX F7 F8 F5 F10
